Source: Rummagene, which extracts columns of genes from supplementary tables. Genes are given as human symbols even where the study used another organism, and not in the table's order.

Genes (67): STAT3, FLT3, USP22, BCL2, RNF31, PANX1, TLR3, CYLD, DNMT1, TRIM11, TARDBP, FADD, TNF, KLF9, ITPK1, CD40, TSC1, AXL, CFLAR, HSPA4, ID1, BACH2, DIABLO, RIPK1, APP, BCL2L11, CDKN2A, MAP3K7, TRAF2, TNFRSF1A, LEF1, HSP90AA1, SIRT3, TNFSF10, OTULIN, IDH2, BNIP3, RIGI, BRAF, ALK, TNFRSF1B, CASP8, MPG, MYC, SQSTM1, MYCN, HAT1, FAS, SLC39A7, ATRX, MLKL, GATA3, ZBP1, IPMK, HDAC9, STUB1, TNFRSF21, SIRT2, IDH1, PLK1, FASLG, SIRT1, EGFR, SPATA2, MAPK8, TERT, RIPK3
Column: Table1.XLSX-Table_S2-Tables_S2_The_gene_list_of_necroptosis-related_genes_from_literatures
Caption: Click here for additional data file

Paper: PMC9519990
